Paper: PMC9710281
Source: Rummagene, which extracts columns of genes from supplementary tables. Genes are given as human symbols even where the study used another organism, and not in the table's order.

Column: AMS-18-6-110286.nxml--Variable; AMS-18-6-110286.pdf-3-Variable
Caption: were obtained from Beijing Sunbiotech Co. China. The sequences of primers are depicted in **Table I**  Sequences of primers used in the studyGAPDHPTENNFATC1ACP5MMP-9CTSKmiR-23b-3p
Genes (6): GAPDH, ACP5, NFATC1, CTSK, PTEN, MMP9
